Paper: PMC8351877
Source: Rummagene, which extracts columns of genes from supplementary tables. Genes are given as human symbols even where the study used another organism, and not in the table's order.

Column: DataSheet_1.docx-0-Unnamed_0
Caption: for the vehicle-treated group, which showed 61 altered genes (30 up and 31 downregulated; **Table S1**)  Click here for additional data file
Genes (51): ACE, BAX, BCL2, C3, CCL3, CCL5, CCR4, CD19, CD28, CD34, CD4, CD40, CD80, CSF1, CSF2, CXCL10, CXCL11, CXCR3, EDN1, FN1, GZMB, HMOX1, ICAM1, IFNG, IKBKB, IL10, IL15, IL2, IL6, IL7, LIF, LRP2, NFATC3, NFKB1, NFKB2, NOS2, PRF1, SELE, SELP, SKI, SMAD3, SOCS1, SOCS2, STAT1, STAT3, STAT4, STAT6, TBX21, TGFB1, TNFRSF18, VEGFA

Column: DataSheet_1.docx-1-Unnamed_0
Caption: for the vehicle-treated group, which showed 61 altered genes (30 up and 31 downregulated; **Table S1**)  Click here for additional data file
Genes (12): ACE, BCL2, C3, CD19, CD34, CD80, CSF2, HMOX1, IL7, SELE, STAT3, STAT6

Column: DataSheet_1.docx-2-Unnamed_0
Caption: for the vehicle-treated group, which showed 61 altered genes (30 up and 31 downregulated; **Table S1**)  Click here for additional data file
Genes (11): C3, CD19, CD28, CD40, CSF2, CXCL11, IL7, PRF1, SELE, STAT1, STAT4
